Gene lists read by software from the paper's tables and supplementary files (Rummagene). Names were converted to human gene symbols, whatever the organism studied; row order is not kept.

Genes (9): AMBP, B2M, CCN2, HAVCR1, LCN2, TFF3, TIMP1, UMOD, VEGFA
Column: dddt-8-227.nxml--Parameter
Caption: higher than females, the urine biomarkers under characterization were evaluated for effect of sex (**Table 5**)  Effect of sex (20 males and 19 females) on the renal biomarkers under characterization within this studyParameterB2MCalbindinClusterinCTGFCystatin-CGSTαKIM-1NGALOsteopontinTFF3THPVEGF

Genes (8): AMBP, B2M, CCN2, HAVCR1, LCN2, TFF3, UMOD, VEGFA
Column: dddt-8-227.nxml--Concentration

Genes (7): B2M, CCN2, HAVCR1, LCN2, TFF3, UMOD, VEGFA
Column: dddt-8-227.nxml--Unnamed_2

Paper: PMC3928457
